Paper: PMC10035254 (part 2 of 2)
Gene lists read by software from the paper's tables and supplementary files (Rummagene). Names were converted to human gene symbols, whatever the organism studied; row order is not kept.

Column: 40478_2023_1543_MOESM3_ESM.xlsx-Infant_4-Infant_4
Genes (39): IL1RAP, VHL, LEPR, JAM3, GADD45A, SERPINA1, HOXA10, CSF2, PLAUR, CMKLR1, PCK2, PNMA1, LILRB3, RRAD, SRR, TNFSF13, SGK1, MMP3, TFE3, RIPK2, NLRC5, ITGB7, IL13RA2, FCGR1A, B2M, FGF8, GLI3, MICB, ATP11C, ASNS, STAT4, ITCH, BRD4, PSMB8, TNFAIP6, PHF6, SIGLEC5, GPT, CACNA1H

Column: 40478_2023_1543_MOESM5_ESM.xlsx-Infant_1_IFN_genes-ATF3
Caption: 49% of DEGs between iROI-M− and iROI-M+ were interferon-related genes (Fig. 2C; Additional file **5**)  Additional file 5: Sheet 4. Interferon-related DEGs from respective iROI-M− versus iROI-M+. Lists of interferon-related DEGs in iROI-M− versus iROI-M+ in 4 injured infants
Genes (29): IRF8, TPR, ITGA6, UBA7, SKP2, MTOR, SMAD4, CEBPB, IL12RB1, ITGAV, STAT3, MMP9, BRAF, S100A9, KRT14, DEFB1, SP1, CCRL2, STAT4, TXNIP, PDGFA, KDR, ZEB2, IFNGR2, IL13, PIK3R1, CCR2, THY1, NOD2

Column: 40478_2023_1543_MOESM5_ESM.xlsx-Infant_2_IFN_genes-ADM
Genes (33): KRT17, CYBB, STAT3, PDGFB, DUSP1, C3, TGFB2, TFDP1, CLEC4E, RORC, CD38, CD276, CDKN2A, PDGFRB, PKM, PLD1, EP300, FLG, HLA-A, TAP1, PHGDH, CD68, OAS2, CDKN1A, CEBPB, B2M, IL17A, IL12RB1, MYB, TAPBPL, FZD1, SPP1, S100A7

Column: 40478_2023_1543_MOESM5_ESM.xlsx-Infant_3_IFN_genes-B2M
Genes (44): PKM, FCGRT, LAIR1, IFI6, IL15, TREM2, CD81, TFDP1, CCL3, SLC7A5, HLA-E, IFNAR2, ITGB2, LTBR, TNFRSF1A, TYMP, TGFBR1, IL13, JUNB, S100A8, C2, BCL2L1, PLAU, PRKCD, MAVS, TTR, CD14, ERBB2, LY96, FGF2, ETS1, TLR5, PYCARD, CD1A, CD276, CCL7, IFIT3, S100A9, GATA3, ITGAX, FCGR1A, PSMB8, SERPING1, CD53

Column: 40478_2023_1543_MOESM5_ESM.xlsx-Infant_4_IFN_genes-ASMS
Genes (17): SERPINA1, NLRC5, TNFAIP6, STAT4, ITGB7, RIPK2, GPT, TNFSF13, CSF2, B2M, FCGR1A, LEPR, PSMB8, ITCH, MMP3, PLAUR, IL13RA2

Column: 40478_2023_1543_MOESM4_ESM.xls-Infant_1_upstream_regulators-Unnamed_0
Caption: severity of injury (Fig. 2A). Of the 6 injured infant samples profiled by DSP, **4**  Additional file 4: Sheet 3. Pathway analysis of DEGs from respective iROI-M− versus iROI-M+. Ingenuity Pathway Analysis (IPA) canonical pathways and predicted upstream regulators that are significantly regulated in comparison of respective iROI-M− to iROI-M+ in 4 injured infants
Genes (933): MAPK6, ELAVL1, MYB, IKBKE, PCM1, CTTN, SMAD3, PDYN, WNT3, MSRA, PRMT1, FPR1, GLI3, ZNF608, ZBTB32, SRC, SOX3, ASH2L, GPI, BMP7, CSRP3, EIF2AK3, HDAC1, ICAM1, SPRR5, HRH1, NOX1, PTGER2, ID2, SPTBN1, ETV4, IRF1, UBE2D2, ADORA2B, DICER1, IL12B, KRT17, E2F4, CSF1R, TNFSF15, SOX9, INSIG1, PHLDA1, AKT1, CD300LF, EFNA5, PKM, BTK, WWC1, MAPK8, PPP3CA, FABP7, GNA12, BMP4, ACP3, IL16, FGF10, NMU, ZDHHC2, XRCC2, PRKCE, SPI1, FGF16, PTPN3, ETV1, ITGA4, NQO1, IL13RA2, AREG, PDCD1LG2, MAP3K4, CDKN2A, BRCA1, MYOF, AIMP2, CEBPZ, EFNA2, IL17RA, TLR6, S100A4, CISH, MCAM, CXCL11, IFNB1, NR1H4, ADRA1D, AGT, HNF4A, FZR1, ZNF382, STC1, PTMA, VLDLR, DCLK1, WNT3A, HOMER3, SDHA, FGF8, USP15, AIRE, GCG, TNFRSF25, C5AR1, MTOR, CYP4F2, CDKN1A, GIT1, NT5E, RBL1, TAGLN, KLF5, VEGFA, SIRT1, OSM, ADAM10, GTF3A, CD3E, IFNL1, BTBD7, MMP12, DPH5, HOXB5, CXCL9, PDX1, MECOM, HOXB7, EFNA3, PIM3, HSD11B1, EPAS1, CDH1, SNAI2, HPSE, STAT6, NFKBIA, LDB1, SHH, RECK, NR5A2, CASP6, PTPN6, SP1, METTL3, IL33, TLR2, CBFB, CSF1, POU5F1, ARID5A, NR4A2, SMAD5, EP300, WT1, SSTR5, MAP3K8, NLRP3, NKX3-1, CLEC10A, JAG1, SELENOH, TBXT, LAMA2, CTNNB1, MYCN, VTN, HLA-G, HNRNPAB, IL7R, CMA1, APOA1, NUP107, ILK, INSR, EIF4E, PRMT6, RNF11, IL21, ERN1, KEAP1, ESRP2, RYR3, ZMYND10, KIT, NCSTN, FOS, GH1, NR1H3, CSNK2A2, MED16, TSLP, IRS1, KRT14, MYSM1, TRAP1, LGALS12, SP110, SMARCA4, ESR2, CCND1, SAA1, SLC16A3, MAPKAPK2, NELFCD, GALNT2, TCF7L2, CASR, MTA1, KDM1A, PTGS1, TXNDC5, NR2F2, TG, PLK1, KLF6, PLA2G2D, CXCL10, ZEB1, WNT5A, ITGB1, CRH, RAC1, TMBIM1, SOX1, IL32, OGT, TLR3, GON4L, ARTN, CHST11, TLR7, HGF, PPP1R13L, DGCR8, ITGA5, RAB7A, PHLDA2, RAD51, KL, NUMBL, WWOX, CCL11, NTRK1, RARA, IL19, OSTM1, MTCH2, RUNX2, NDRG1, PPP3CB, AR, GLRX, ATIC, MIF, CST3, TBX21, ELN, RELA, NR4A1, TP73, ROBO3, IRF8, APC, SOX2, RUNX3, IFNL3, TWIST1, CSF2, POLD4, CD276, CCN1, MAP3K1, RAD50, TAF4, JUND, PTGS2, L1CAM, STIP1, MDM2, DLX4, ZKSCAN3, BDNF, F2, PRKCQ, LGALS3, CIITA, IGFBP1, CTDSP1, ADAMTS9, FN1, ADAM12, CXXC5, OCLN, GATA4, ITK, SERPINB5, IL1RN, CHRM3, KLF11, TNFRSF11B, IGF1, DEF6, CDX2, TNF, TGFA, STIM2, SMARCC1, DLX3, LONP1, F2RL1, BRAF, TGFBR2, ROCK2, SOX11, NUPR1, NPC2, LIPE, DUSP22, FOXO3, LGALS1, IFI30, PPARGC1A, CEBPE, MSLN, PAK2, ERRFI1, LY9, CXCL8, IL10, CCL2, ATF1, TNFSF11, CDH2, SEMA6A, HAS2, PPARG, HAT1, APOL1, EIF3H, CCR2, GTF2IRD1, SRF, F3, BANF1, ARHGAP31, TGM2, GATA2, TIMD4, IL3, EZR, MAPK3, POU2F3, CLEC4G, CD274, ZBTB10, EPO, HLA-E, PTGDR2, EDA, GBP2, PPP1R14B, ISX, CD2, MAPK1, ERBB2, IL17B, AKIRIN2, MAP2K4, PLRG1, SCUBE3, GATAD2A, ITPR2, ATP6V0A2, TGFB1, S100A7, DLG1, MAPKAPK5, HIF1A, EGFR, MMP1, CD99, SHOX, PLCB3, ZFP36, SEMA3F, DUSP1, IL22, PIK3R1, EDN1, CHRM4, HOXA1, MSTN, STARD7, PROCR, NR4A3, TIGIT, GLIS1, NUCLEOLIN, USP6, IL23A, GMNN, ADAMTS18, TKT, IL22RA2, GRM1, ETS1, TIA1, TRAF3IP2, NEUROG1, LAMA1, PIK3R2, HAP1, RPL22, ADAM9, HIF3A, PAX9, RXRB, DSG3, IL4, TIMP3, CPEB2, DDB2, ATF5, IFNA2, COPS5, TAT, NEDD9, CDH11, PPIF, CSF3, CXCL6, TGFBR1, IL17A, FOXM1, ATR, TCL1A, GDF9, RARB, DOK1, FKBP1B, VCAN, ADCY6, NELFB, DLST, EZH2, ATF6, EFNA4, SPZ1, IRF3, GAL3ST1, ARHGAP35, NOTCH1, MARCKSL1, CRIPTO, SMAD1, PIK3AP1, INSC, LIPA, PRAME, BBC3, ADA, MYDGF, AMH, PAX6, FGF3, ALOX5, EIF3E, FLT3LG, TADA2B, CPEB1, IL15, CDKN1B, RABL6, RASGRF1, ZBTB17, PRDM1, MLXIP, GSC, UBE2D3, RORC, PLA2G2E, BRD2, TFAP2A, GATA3, BATF, GDF11, MTF1, TPSG1, LMO2, USP37, IFNLR1, EXOC7, TCF12, AKT2, CD44, P2RX4, NCOA3, FOSB, GSK3B, NRP2, NRL, MGAT5, ZBTB46, TNFRSF14, HMGA1, RPS7, FAS, MED14, ARNT2, IL6, CD151, GH2, FBLN5, EMP2, MTM1, CDK19, KDM3A, TRIM24, TNFSF14, RAF1, VEGFC, CD24, AQP3, NFYB, SIM1, PDGFRB, SOX7, PAX5, MESP1, MAP3K12, CRLF2, PRSS8, PTEN, ADORA1, NQO2, PIM1, POLK, MCL1, NGF, GFI1, FOXO4, EGF, HMOX1, CREBBP, IL9R, IL12A, S100A8, CEACAM1, CSTB, BCL6, CLEC11A, JUNB, VHL, RGS16, SCGB1A1, DNTTIP1, IGFBP3, GDNF, TGFB2, CEBPA, MYC, CUL3, INHBA, VCAM1, FOXP3, GATA6, KLF2, BANP, GLI1, PTGER3, IL20, SIRPA, PDK2, CCR1, SFRP4, IDH1, FERMT3, SOX10, DBF4B, PDLIM2, TWIST2, OGA, TYROBP, IL7, SART1, ATF2, NRAS, TNFRSF9, ADAM15, PODXL, LYN, CD5, EHMT2, TAB2, RETNLB, ICOS, FGF13, KLF4, AFP, MAPK14, LTB4R, SPOP, PRKCA, TLR4, BCL2, OPRM1, JARID2, GRB10, CALCA, COL18A1, FBXO42, NOG, RET, PDCD1, EHF, IGF1R, SPRED1, ASGR1, CLTC, MESP2, MAZ, PPARA, RNF149, ARHGDIA, BACH2, CD9, RB1, ELOA, CDC27, ARNT, PTGES, LAMTOR5, KCNN4, MRTFA, EGR2, VSNL1, KMT2C, KITLG, LTB4R2, THPO, ABL2, GPBP1, P2RY4, LGR4, NTRK2, COP1, DDIT3, NFAM1, SIRT5, PTX3, PGR, PRKCD, RBPJ, IFNA4, TCF4, ITGB5, RPRD1A, PTGIR, TCF7L1, CCL21, ATF4, CD48, NPC1, C5, PI3, IL10RA, MOG, RAC2, BRD4, PRKD1, JUN, ITGAV, IL17RB, E2F1, LMNA, FKBP1A, IFNG, TP63, ZNF184, NFKB1, CDK2, RHOA, CHD4, EFEMP2, IL5, FOXD3, LTC4S, PUF60, STAT1, MEOX2, BNIP3L, SMARCC2, FOXO6, EED, FOXC2, TCF3, ADRA1A, CLDN2, SPTAN1, TRIB2, TLE1, ITGA6, NOTCH3, MYOD1, RBM14, NUP133, CREB1, TNFRSF21, IL25, CD40LG, PPID, FKBP8, GAST, NCR3LG1, ZBTB16, HSPA9, MLH1, CTLA4, WNT7A, CTSG, EGR1, EFNA1, CD69, PCGF2, CMKLR1, SPP1, S100A9, IGFBP2, F2R, AGER, EIF2AK2, NREP, DIABLO, RIPK1, HNF1B, MAF, RHOC, PBX1, SNAI1, NFYA, SNRPE, IL1B, PAK6, WNT1, CCL18, CASP8, SDCBP, MAPKAPK3, ARHGAP24, PTBP3, AZGP1, CTNNAL1, AXL, PAX1, EBF1, NFE2L2, POU2F2, ITGB3, ADGRF5, FRS2, DDX19B, PIK3CA, TREM1, MAP3K14, PRKD2, MAPK9, APP, PGF, CHUK, NELFA, MUC4, TNFRSF10A, C6, MXD1, MYCT1, TNNI3, YY1, ZGPAT, DAZAP2, IL18, DIAPH1, HRAS, KAT2A, GAS6, H3C14, KIFC1, TNFRSF8, PLAU, RRM2, MUC1, BMP2, TNFRSF1A, AK1, CYP4A11, USP38, LSP1, SOCS3, ERP29, PIKFYVE, RUNX1, PROS1, REL, ZNF350, MYD88, HOXA3, KRT8, NKX2-1, PTP4A1, SPDEF, DNMT3A, CDK6, SP3, FOSL2, IL13, PTH, MAP2K1, RAB11A, PTK2, IL2, DAB1, ATF3, AHCY, AURKB, HOXD10, INPPL1, SYVN1, HDAC2, NSD2, FGF2, HDAC10, SH2B3, MTA3, NRG1, SMAD7, THSD4, IKBKB, CCL5, PAX3, PIK3C2B, SEMA3A, NOSTRIN, VDR, CHST15, CDC42, VAV1, ARRB2, PLAUR, WNT5B, ADRA2B, PELP1, ID3, NR3C1, CELF1, DLL4, PROKR1, STAT3, MAP2, MLF1, TERT, TPM3, LDLR, SIN3A, HHEX, SCD, MMP9, CCR5, PTHLH, NOS2, LCK, LIF, NFATC3, OPRK1, RGS4, BCL2L1, APOE, POSTN, GLI2, SATB1, S100A6, GATA1, UBE2D1, CXCL12, ANGPT2, DPYSL3, ILF2, PIWIL2, ENG, PDCL3, TINCR, TP53, SPIB, CSNK2A1, NFATC1, SIPA1, SULF2, BMI1, H3C6, FUS, KRAS, POU3F1, EAF2, HDAC4, SLC39A8, NELFE, ELK1, PPM1A, CUL1, BSG, SKP2, IRF7, NDST1, CD28, IL6R, TGFB3, IL1A, DKK1, SNW1, DCN, DIDO1, NPFF, MITF, FOXO1, IL11RA, PHF6, TRAF3IP3, PRKCH, GBP1, NOD2, ESR1, ACE, FASN, IL36A, PDGFB, CCN5

Column: 40478_2023_1543_MOESM4_ESM.xls-Infant_2_upstream_regulators-Unnamed_0
Genes (1293): CYP4F2, CD46, HIC1, IL7R, TPPP2, IL12A, ESRRG, NCOA3, SRC, FZD5, ZBED2, DYSF, SKP2, IL1B, NMNAT1, AMH, NR5A2, MAF, UBR5, TASP1, HDAC6, KRAS, THY1, TRIM25, TCF7L2, RAP1A, SDC4, SPTBN1, PTPN3, SLCO1B3, IL15, NOX4, GNL3L, FUT7, PLCE1, MBD3, TFDP2, RALB, DDX24, HMGB2, PPARG, CD44, XDH, HOXD8, DICER1, NFE2L3, NFKB2, PHF1, MMP12, HOXA3, NDN, H2AZ1, OGT, MELK, RNF2, POU2F1, STAT1, BCL2, VEGFA, MSTN, RAD50, HMOX1, EZH2, RARB, WDR5, RARG, PDGFRB, STIP1, PGAM1, PRLR, ACSL4, GJA1, YWHAB, SP1, USP37, LIN9, RPL22, RHOH, TXN, SNAI2, RBBP5, FGF7, YWHAQ, USP7, BAG3, COPS5, STAT6, SRCAP, TRPS1, NFATC1, IL33, RHOC, FOXD3, PSEN1, MSC, EFNA1, BMP2, AKNA, TCF4, CHADL, AGT, FLT3LG, SP3, ANXA5, GNB1, TCF12, LECT2, POU5F1, ANGPT2, IFNA2, PEX19, SRF, TYR, KMT2A, TLR3, FOS, CR1, BEX2, WAS, KLK4, PTPMT1, TACC3, CBX8, TWIST1, SPP1, AGER, KDM8, PIK3CG, PSMB9, RBL1, CTCFL, ELAVL1, FSTL3, TFRC, RASSF6, KLF11, GMNN, YY1, CSTB, CSF1R, ZEB2, NFAT5, COPS6, PPARD, IKBKE, BRPF1, NR1H3, JAG1, PAX1, CAPN1, AGR2, PDLIM2, SIRT1, FKBP4, AMHR2, ULBP1, LAMC1, PHC2, ARHGAP18, MKX, UGCG, YAP1, EFNA5, YEATS4, CTH, PON1, SMARCD1, CREBBP, ADRB2, HES5, LAMP2, CTNNBIP1, CELA1, IL6R, TNF, IRF7, VAV1, DES, BAG6, IL17B, HOMER3, GABBR1, PML, SMARCA5, MSI1, LTBP4, HTATIP2, PLA2G2D, GALR2, KAT2B, SP4, ZNF148, GLI2, NPC1, CLU, PTK2B, TP63, WNT5A, SIAH1, PLSCR1, F2, LEF1, PRRX1, STAT4, SHH, ADM, DIAPH1, FXYD1, CDKN2A, USP38, PIWIL2, DUSP1, NPPA, ING1, PAWR, CARD9, TERF2, KHDRBS2, SLC20A2, CTSG, ARHGAP31, RNF20, STAT3, BACH1, IKZF3, TOPORS, BTK, PTPRC, PHB2, DDB2, MYCN, RXRB, KITLG, RASSF3, GNL2, ZBTB17, GON4L, GSK3B, ACVR1, NR4A1, VTN, NR3C2, ALPL, IGF1R, SYVN1, TP73, TP53INP1, PSMD4, CSF2RA, BMI1, CD40, TINCR, RILP, TRG, PDLIM7, LYN, TTC5, HOXB13, NDUFA13, LUM, DMD, MLH1, PIERCE1, NRP2, TSG101, YBX3, IL27, HIF1A, DMP1, EPO, TSC22D3, NASP, MAVS, SGK1, WWTR1, CCNA2, EGF, TKT, SRY, NBN, SPN, CHD4, HNRNPAB, THPO, RAB11A, MAZ, PEA15, PDE4B, IFNG, FGFR1, CHEK2, SNW1, DIABLO, TRIM29, ACTL6A, BRF1, SYF2, TCL1A, VCAN, USP42, LRP1, HOXC13, PDZD2, ABL1, ITGA5, PPP3CB, PRAME, SALL2, PRKCH, PAK2, USF1, ZFYVE16, NEK2, RLN2, RETN, ECT2, WNT3A, OGA, SRSF2, RAD9A, IRF5, GALNT3, PPP3CA, FKBP1A, ADAMTS7, MAS1, NRIP1, JMJD1C, ANXA7, NR0B2, LIF, GADD45B, RALA, TLE1, BRCA2, B2M, EFNA2, NFATC2, HEXIM1, SMAD3, CCRL2, PRDM5, TGFBR1, APP, KLF2, IFI16, SPRR5, ETV3, USP4, NKX2-3, CDKN1B, SDC2, COMMD3-BMI1, IRF1, CNTF, PTHLH, SNCA, PBX1, DDX19B, CBX1, WDR82, PIM2, DKK1, RBM38, HNRNPK, EFNA3, IL7, VLDLR, NSUN6, EAPP, MAGEA4, PTPN11, CYP2C9, SMARCB1, PTGS2, ID4, HDAC3, FOXA1, RUNX3, S100A11, PIK3C3, RAF1, NEK4, CEBPB, DPH5, SLC13A5, FOXL2, FRMD6, OLA1, PAX3, POLK, ADRA1A, NTRK1, NEUROD1, CISH, EGLN1, TBP, DSCAM, CHD7, PF4, IL6, ZBTB8A, WDR13, BUB3, CD79A, PUF60, ZBTB7A, CCN1, TFDP1, ADAM21, GLI1, MAPKAPK3, GP1BA, NRG1, NDUFS1, CAMK4, TSPYL2, TAL1, JUN, BOP1, GREM1, PACS1, VAMP7, WNT3, DUSP4, MTF2, U2AF2, CSF1, IL12RB1, IL1RN, DAB2IP, IKZF1, BRAF, HNRNPD, REL, CALCR, UBE2I, ITGB1, MEIS1, TCP1, RARA, STC1, HOXA2, RFFL, CTBP1, TCF3, WNT1, TADA3, TRIB2, NFYA, ROR2, KLF4, BSCL2, MEN1, ATP6AP2, TXLNA, SOX5, MSN, PDE3A, IL5, HOXD9, ADIPOQ, PTGER2, PARP9, LRAT, NFKB1, LATS2, SAT1, MAPK3, SAV1, JAK3, IL12B, TIMP1, PRKAA1, DBF4B, L2HGDH, HESX1, KLF16, ELP3, NCOR2, COL1A2, G6PC3, HTT, NOX5, PLAGL1, CAVIN1, MCRS1, TEAD4, BDNF, PPP2CA, FOSL2, NR1H4, MYC, BAX, YBX1, CELF1, RUNX1T1, KLF5, TFAP2C, ZNRF3, ARHGAP1, RREB1, GPR68, IRF3, ICOS, CTNNB1, TRPV1, EP300, HGF, HNF4A, SAFB2, FEM1A, TEAD1, RSU1, TRA, ING2, HUWE1, TGFB2, ETV4, TRIM59, FANCD2, RC3H1, ABCA4, PCNA, CDH5, BRCA1, KLHL21, PRKG2, WRN, PTGER4, RUNX2, FGF10, MBD2, HLA-B, RGS2, FAS, RRM2B, SOCS2, LDLR, IFNB1, NUP62, KDM3A, HSP90AA1, ICAM5, BMP4, SLC16A1, MAPK9, TERT, TLR9, GPS2, IDH2, KAT7, S100A8, ENG, ZNF346, PTGS1, PMEPA1, LMNB1, MDM2, JUND, CHUK, IKBKB, PAX9, AHR, HBP1, TCF7, RAB9A, TFAP4, TLR4, N4BP1, TNRC6A, CD3E, PRKACA, AMER1, CHRNA3, SUPT5H, PRKAA2, DUSP6, CDK4, RNASEL, NQO1, FGF13, RAB23, NR2E1, CARM1, KLF17, SUMO3, TNFSF11, CHMP3, POU2F3, AP1M1, PHF6, LRP8, TRERF1, S100A12, IFI30, KDM1A, SMARCA4, PIK3R5, EGR3, IL18, PTK2, RHOBTB2, STK11, PCM1, SMAD4, SOX3, HMGB1, PPP5C, EGFR, NRBP2, CDC37, MUCL1, COP1, PKD2, AMELX, TFCP2, TGM2, NDST1, EBI3, CCL2, ESR1, E2F5, MYB, RHOA, BBC3, WNT16, PTGDR2, REM2, INS, HPGD, FBXL12, GRPR, STAT5B, ELK1, PRKCE, SMAD7, DNASE1L3, ACVR2B, TOP1, MDC1, MTBP, PPP1R13B, ZBTB5, XIAP, MAP3K5, ATP8A2, SPOP, PPIF, CDK2, PIK3R6, PDE6B, PRKCA, GNL3, TXN2, NEUROG1, PEX2, STIM2, IRF2, TNFRSF1A, NAP1L1, MOV10L1, SNAI1, CCNI, HOXA9, TGFB1, ING5, CELA2A, GLI3, BACH2, C3AR1, LMO2, DKK2, RUNX1, IL17A, CITED2, RASSF1, ERBB3, PTH, NFIL3, IL10RA, PKN1, EHMT1, CLTC, POU3F1, BCAR1, RNF34, SERPINB5, BCL3, PRDM16, IL10, SIRT5, HRAS, CDKN2C, CXCL12, NCSTN, IRF4, SHOX, BATF, CFI, ABCB4, ZFP57, TRB, EHF, CD5, FLT3, IGFBP7, PCLAF, NUP98, RIPK1, PPP1R13L, ZBTB48, NKX2-1, RAE1, IRF8, TBX2, CLCA2, BARD1, SOX1, PSMC3, ADRA1B, TGFA, MED15, NELFA, PPARGC1A, ZBTB49, DPY30, IGFBP3, CDK1, EIF2AK2, ELK4, USP11, PGR, LDB1, APOE, RAC1, ATF7IP, SCX, MSX2, TADA2B, HSPB2, FOXO1, BCAS2, SMO, GTF2I, CDKN3, PENK, CDT1, MAP2K4, HOXC9, TYMS, POSTN, FANCA, IL6ST, IL13, SOX9, CIITA, ZGPAT, ZEB1, POLD4, NRAS, GATA4, FKBPL, TRNAU1AP, MMP1, MSI2, CUL4A, GATA2, LEP, USP24, PYHIN1, CSF3, RB1, ARMC10, HOXA13, KRT16, PLAC8, SOX2, MAPK1, EEF2K, BNIP3L, RNF126, PSMB11, ERBB4, PDGFB, RCE1, HDAC2, SPI1, UCHL1, STK35, FBXW7, JAG2, PKM, NLRP3, CCL5, MBD4, RBPJ, CCHCR1, RFXAP, RABL6, DNAJB4, IFNAR1, ID3, GAS7, ERCC4, GPX1, EGR1, JADE1, ERBIN, MYF5, NFKBID, DSCAML1, HRG, EPAS1, TNFRSF10A, PTH1R, PAXIP1, ZBTB7C, FGF1, CREB1, RRP1B, NOTCH1, RECK, GNPTAB, ERCC1, EAF2, RNASEH2B, NKX3-2, IKBKG, CAMKK2, AATF, ETV5, HLA-DRB1, BMPR1B, ZBTB32, TMEM184A, BHLHA15, TRRAP, CUX1, IGF2, AKT2, TRAP1, PIAS2, ZMPSTE24, PTPRB, ROCK2, PPP1CA, LIMS1, CAV3, CNOT7, EFNA4, NUMBL, CDKN1A, ATF7, RLIM, ATF2, RPS6KA4, USP22, IL23A, CXCL1, ANGPT1, HTRA1, AMBN, CAMK2G, MAPK14, PEBP4, LOXL2, TLR2, SMARCA1, LGALS8, TICAM1, RPL11, TIGIT, USP28, SYNM, ING4, CD28, PAK1, HES1, KDM4D, MTOR, STING1, EGR2, UCP1, DNMT3B, CEBPD, NLRC5, AKT1, PLK1, TIMP3, ELAC2, MAD2L1, PTBP1, EBF4, ZFP36, FN1, GADD45G, C9orf72, CERS2, CCND2, NR3C1, NEDD9, PDX1, SOCS3, ATF4, ADRA1D, PTGES, CD69, CDK2AP1, MTA2, CD79B, FH, RXRA, CD38, KDR, TBX21, ABCC1, CEP290, SIRT6, ID1, PLRG1, TP53, ITGB1BP1, ATIC, TRAF2, DDR1, GPER1, TNFSF13B, HMGA1, ESR2, NME1, PADI4, ATF3, MAP2K1, AIP, MED14, KSR1, GLRX, NUAK1, TYROBP, PPBP, IL21, CUL9, PTEN, MYSM1, SMAD6, E2F3, USF2, MITF, N4BP2L2, H2AX, ENPP1, IFITM3, RAB7B, WDR11, GHR, ELOA, KDM4B, PPM1D, TREM1, CXXC1, DTX1, REG3G, CEBPA, DLL4, GAPDH, NOC2L, CABLES1, CTCF, RHO, SMAD2, EIF5A, RASSF7, DCN, NCOR1, DNMT3L, ADAM12, IPO5, ETS2, BMP7, ING3, LEPR, PDCD1LG2, SFRP1, CD53, JAK1, ZBTB16, STAT5A, IL23R, RB1CC1, KRIT1, COX4I1, GFI1, GNB2, IL4, XRCC2, RPSA, BCL11B, DHX8, BIRC5, BMP6, CXCR4, PIK3CA, VHL, SEMA4D, ACER3, CAT, PRL, FGF19, CLDN7, ID2, PON2, ARID1A, IL2, HSF1, BLM, POLDIP3, LCOR, FOXM1, DMTF1, FLOT1, SPHK1, NHLH2, ERRFI1, NTRK2, KDM2B, ALCAM, FYN, MAGED1, MAP3K12, OLR1, PIK3R1, SH2B3, CINP, RELA, PRKCQ, BRD4, MYH10, TAPBP, HIF3A, ST6GALNAC2, RACGAP1, BTG3, EIF4E, C1QA, CLEC1B, DESI2, KLF7, SBDS, COPS8, SLU7, MEOX1, HAND2, GKN1, ANKH, IL22, DLC1, KAT6A, NGF, VDR, MRE11, NFE2L2, E2F1, ZNF652, SOCS1, TGFBR2, MYD88, RNF144B, ELF4, MTA1, PDK4, RIPK2, TOP3A, PI3, AR, MAP2K2, RORA, SCML2, CAMK2N2, SATB1, FOXP3, CCR3, BRMS1, AKIRIN2, BACE1, CYP26B1, BARX1, PRNP, HMG20A, CXCL16, TFPI, CACNA1A, SELENOH, RAPGEF4, RFXANK, BCL6, LY9, NFKBIA, LGALS12, PTPN6, CDX2, ADAMTS12, ACKR3, TGFB3, SCNN1A, IL11, KAT5, E2F2, STAR, FGFR2, FGF2, DLX3, LIN28A, JUNB, HOPX, PLAA, SPAG9, IL1A, LETMD1, EEF1A2, PBRM1, HNF1B, FOXF2, HOXB9, PPM1A, MAPK8, FGFR3, ARID5A, TLR7, PRKAR2A, ETS1, AREG, PRPF19, MKI67, ST6GALNAC1, CLEC4M, RBL2, SMAD1, ELL, CCR9, SMOC2, PPARA, B4GALNT1, PIM1, MAP3K7, ITSN2, MYBL2, CCND1, WLS, NIBAN2, CFB, SCARB1, CDC42, PDPK1, EP400, ERBB2, IFNL4, HMGN1, G3BP1, TSC2, UBE3A, FOXA2, MAP3K8, DUOX2, CHEK1, NFIC, ANG, AHCY, TRD, PIWIL4, GATA6, PRKCD, PRTN3, ERVW-1, CDCA2, SOD1, NELFB, BUB1B, RELB, MMP9, MIF, CD4, BANP, FOXO3, SUZ12, LLGL2, WWC1, HIF1AN, OTX2, CYBB, ACOX1, FOSL1, C3, UBE2E1, RAD51, CAV1, UIMC1, KIT, BMPR1A, CD40LG, VGLL3, FUBP3, MAFB, CBX2, SSB, KRT17, RET, NR1I2, SPTAN1, CFD, EOMES, NSA2, GATA3, NAE1, IGF2BP1, OSM, IGF1, GH1, EID2, CXXC4, BCL2L12, CSF2, MAP2K7, TBX1, JAK2, FLT1, DNM1, NPFF, EBF1, DYNLL1, HOXA10, RPS6KA5, DDB1, KMT5B, OPRM1, TERF1, SOAT1, PEMT, CGGBP1, DNMT3A, C5AR1, ATM, HAS3, CCT5, AP2A2, HDAC8, HDAC1, INSIG1, AIMP2, IL3, BCKDHA, ABHD5, TRIP12, APC, GPR39, ITGB8, MZF1, ASIP, MRTFA, EXOC3L1, SDHA, ZNF451, MECOM, ZNF382, PLK3, CYBA, MTPN, MALT1, VENTX, AK1, MDGA2, CRIPTO, HES6, S100A9, GSN, MRTFB, PCBP4, E2F4, ZBTB46, MGP, HOXA4, SAFB, TCF21, CDH13, ERAP1, MYF6, MET, POU2F2, CRTAP, ST8SIA1, CDK19, PIM3, ALDH3A1

Column: 40478_2023_1543_MOESM4_ESM.xls-Infant_4_upstream_regulators-Unnamed_0
Genes (573): CD44, NGF, FCER1A, CDK5R1, DDR2, RAF1, PTPRA, MTF1, ACTN4, DUSP5, CXCR2, CAMP, JUNB, PAK2, ADAM12, CCR2, PIM3, GFI1, JUN, IFNA6, EGR1, ELOC, FZD8, IL21, SLC19A1, CEBPG, NOBOX, STAT1, FBXO32, CCL21, S100A9, HNF1B, SH2B1, SPOP, ERBB2, SP3, YBX3, GHRH, CDKN1B, LEF1, WNT7A, MRTFB, PRDM1, TNF, PLK4, PDE10A, EAF2, IL33, TNFRSF1B, NEK2, KLF2, TP73, ID3, NFKBIZ, PHYH, APOE, SLCO1B3, KDM5B, CHRD, IGF2, SLC39A8, INHBB, TNFRSF17, AGL, NLRC5, IFNG, IRF3, TYR, SELP, TRIB3, ADORA3, ZNF350, CD244, OSM, APP, IFNA16, GPR132, H1-2, RNF20, IFNA17, STK3, CLOCK, MAP3K1, PELP1, TAF6, TLR6, PAEP, IL6, WNT9B, FSHB, STK11, JUND, RASGRF1, KLF3, TRAFD1, GPD1, PRRX2, EHD3, RXRA, SELE, S100A8, BACH1, PDLIM2, SUB1, PMEL, NT5E, BMP15, BAG1, PSMB11, STK4, PML, RHBDD3, TRAF3IP2, SIM2, ECM1, IL5, HOXB5, CREBBP, CTSG, IRF2, MLANA, CXCL10, IFNA8, TGFB3, SELL, PLD2, CEBPA, ZFP36, BTG2, ITGA9, IGF1, IFNA7, PTEN, VDR, SLC25A13, FFAR4, IRF7, CIP2A, PKNOX2, NCR3, RELB, IL10RA, CDH1, BCL10, NR1H4, PPIF, OMA1, TRIM27, PRSS2, LGALS3BP, CTNNB1, GNMT, KPNA1, TNFRSF1A, PLAUR, SIRT1, RORC, MAPK9, GPR65, HADHA, UACA, SMARCA1, NPSR1, NCR1, BPNT1, WDR11, USP2, PIM2, TLR2, IKBKB, FCMR, RARB, ZNF384, IFNW1, CDKN1A, EHF, PIKFYVE, ETV6, DUSP1, HNF4A, TYSND1, ITIH2, DOK1, NR2C2, LDB1, ATF2, LTBR, KRAS, TBX6, PRF1, SOD1, ANKRD42, PHF1, SMAD4, CSF2, PIK3CG, NR2E3, TNFRSF10B, MYBBP1A, WNT1, CHD1, GDF15, KMT5B, NFKB1, REST, HIF3A, BCL11A, F7, TIMP1, TCF4, PTCH1, PIAS3, OTUB1, MOG, STAT6, ADIPOR1, SRXN1, NR0B2, YY2, IL4, FGFR1, MR1, PER1, FOXO4, LRRC26, VGLL3, IL1A, CDH11, RASGRP1, GNAI3, LGI1, PLAU, IL36R, CASR, IL36G, MRTFA, MAPK8, LLGL2, HOXB9, FN1, UNC93B1, PEMT, S100A7, ADIPOQ, GNA14, KLRB1, CARD11, EGF, TRADD, EP300, BTC, FBLN1, MLLT3, BHLHE40, ELF3, PITX2, CSF3, GOLGA3, OTX1, IDO1, HOXA9, CCL19, RASAL3, SLC5A10, KLF11, TNFRSF6B, CD2, FAIM, PBX3, HOXA13, SP110, TWNK, CRX, SLC4A1, CNOT7, IRF4, IL3, HOXD9, RET, CD33, BARD1, CHD7, RECQL4, CRY1, BMPR2, ENTPD5, PDCD4, CRY2, DDIT3, BCR, C5, KLF9, HOXC9, OGA, NSD2, ST6GALNAC2, LDLR, NR3C2, SERPINE2, MAP2K1, NCOA5, CD40LG, FFAR3, NAB2, PRSS27, SOD2, PAX3, ORC2, B4GALT6, HGF, ICOS, CHUK, IFNK, SOX2, HINT2, FGF13, HMGB2, SND1, CTSB, IL27, PPP3CB, HIF1A, TREM1, EIF2AK4, P2RX4, CEBPB, PLD1, PON3, HTRA1, NELFB, RHO, EIF4G1, SYK, HS6ST1, FZR1, FOSL2, IL36A, EREG, ADAMTS12, IFNA5, TNFSF12, CTH, RPSA, ZNF281, IFNA21, EIF4E, NR3C1, MMP9, IFNA14, CHEK1, TGFA, ETV1, GNAQ, RELA, LBP, KLK4, HTT, CSF3R, NPC2, GSC, TBX1, USP9X, PRRX1, CASP1, FGF19, RAP1B, FKBP4, SEMA7A, IKZF2, RECQL, CX3CR1, LMX1B, RFX3, DOT1L, PLAAT3, MAPK14, BHMT, CD28, RASGRP4, PADI4, RICTOR, NFAT5, PPP1R15A, MAP3K8, MAP3K7, TERT, AGT, NTRK1, TOPBP1, SLC9A3, IFNA10, GBX2, POU5F1, ITGB6, ABL2, HRG, IL2, SFN, PPP5C, NFIL3, NFKBIA, RAG2, GNE, FAT1, FOSL1, B2M, PRKCA, ESR2, BSG, IL7, IRF1, CLEC10A, TGFB1, GPAT3, PTGER2, SAFB2, LRP6, IFITM1, TRIM59, SIDT2, PTGDR, IL1RAP, RALA, ELOB, CACNA2D1, MAP2K3, SPRY1, FASLG, MMP7, PILRA, PPARG, FGFR2, HNRNPA2B1, LIMA1, FBN1, ITIH1, GCLM, SAV1, SATB1, EZH2, SLC29A1, MAP2K6, ATM, HAS2, SLC39A14, PIAS4, NOG, IL17A, IL13, SMARCA5, HSF1, TIFA, LILRB3, NFKBIE, STAT3, EIF2AK3, CNPY2, SULT1E1, RBPJ, TCF20, IL1R2, CNOT3, SMARCA4, BRCA1, CCL5, ITGA2, ACOX1, RFXAP, IL1B, PROX1, IL18, SIK3, SFTPD, MYC, KLF4, TRHR, TNFRSF12A, IKBKG, CEP290, KLRC1, IGFBP7, MTA2, MAP3K2, TGFBR2, TLR1, SMARCB1, EDN1, APC, IL37, FOXA2, ECSIT, CYP4A11, CSN1S1, IL22, CUL2, CCR4, LEPR, ATR, OCLN, ITGA1, ELK3, LMO2, CDKN2C, ELANE, NTS, PAFAH2, IL12RB2, L3MBTL1, RNF2, HPSE, TP53, IFNB1, HRAS, SLC7A5, WT1, YBX1, CLEC2A, SDC4, HFE, ATF4, TOP1, LEFTY2, IL13RA2, NRAS, ERG, LGALS8, TAF4B, CD38, ST14, NCR2, ULBP2, EIF2A, BCL2, IL17F, ERBB3, FGF2, CEBPD, YAP1, LEP, CRTC2, IL15, EIF3H, P2RY14, KCNE3, PIAS1, MBP, ATF3, SCX, CD36, IL10, PGK1, SRC, ITGB1, METTL3, UCP1, BID, ST6GALNAC1, NMU, SLC26A1, RFX5, MAP3K14, NFKBID, RLN2, SPHK2, IAPP, DES, EGFR, CD300LF, PRKCE, CLCN5, CARM1, FBLN5, FOXO1

Column: 40478_2023_1543_MOESM8_ESM.xlsx-significant_genes-Target_name
Caption: previously associated with developmental white matter injury in rodents: LGALS3, CD44, and TGFB1 [5, **8**]  Additional file 8: Supplemental Sheet 7. Differentially expressed genes from comparison of iROI-M− to other ROI. Differentially expressed genes (DEGs) in all iROI-M− versus all other ROI (cROI and iROI-M+ combined). N = 6 infants with iROI-M−, 6 infants with cROI, and 4 infants with iROI-M+
Genes (101): TNFSF13B, TNFSF14, FOSL1, JAM3, CYFIP2, RPS27A, IL1RAPL2, OAZ1, PPP2R2B, TOLLIP, GLI3, MXI1, RIMKLA, HLA-E, GZMB, SPP1, SLC16A2, CD63, MTOR, DTX4, COL4A6, ITGA2B, CXCL1, AKAP1, APOA4, NT5E, SMAD9, BTK, EIF2B4, BAX, TNFRSF17, LAT, LAG3, ATG16L1, SOX10, A2M, CLEC6A, C1QB, BST2, ITGAL, IDH1, TMEFF2, NECTIN1, GADD45B, HHIP, DUSP5, ACTB, PRKAR2B, UBE2C, APOM, CREB5, MET, HDC, CACNA2D3, PBX1, CCNB1, FOXO4, HLA-A, CNTFR, CD53, MASP1, HMGN5, WRN, GNG12, GNA11, REL, CCND1, CDC20, HACD2, CMTM6, FZD5, IHH, TMEM163, CXADR, PPP2R1A, GPX1, IFIT1, RELN, PSMB8, MAF, PGF, BRD3, IL11, TNR, TPM4, COX4I1, HES5, H2AX, WNT3A, FYN, BLM, SFRP2, TNFAIP3, KRT18, PDK1, IRAK1, CCL17, JADE1, FANCF, FGF12, CXCR6

Column: 40478_2023_1543_MOESM7_ESM.xlsx-Injured_vs_control_infants-Target_name
Caption: comparing transcriptomes of injured infants to those of control infants (Fig. 5A). We identified 46**7**  Additional file 7: Sheet 6. Differentially expressed genes from comparison of injured infants to control infants. Differentially expressed genes (DEGs) and interferon-related DEGs in injured versus control infants. N = 6 control infants, 6 injured infants. FC: fold change
Genes (465): TBL1XR1, AIRE, CYBB, DTX4, HEY1, CKLF, C3, PMEL, VCAN, NECTIN1, WNT3A, DUSP1, LAMA5, BCL2L1, SPP1, TOLLIP, CUL1, MS4A6A, ZEB1, SLC11A1, ANXA1, MAPK11, ZEB2, PRKACB, C1QA, TGFBR2, AKT2, OAZ1, ID4, ACVR1C, ACTB, SOD2, GPT, HLA-A, GABPA, POLR2J, IER3, JUP, GLI3, MIB1, IFNA7, TMEM163, FBP1, IL12RB2, VTCN1, NUF2, TNFSF11, PPP2R1A, C2, LTB, POLB, TRAF1, KAT2B, FGFR1, SLC16A2, FGF1, RELN, KIR2DL1, AKT1, CCNB3, DEPTOR, RBL2, GTF2H3, IRF8, IL17RB, IL33, DUSP5, APOC2, IDH2, PSAT1, NASP, IL17B, ELMO1, FOXL2, NFATC3, SERPINA1, CD38, CD68, SELP, MTOR, MSH2, NOTCH2, CCR5, SMAD9, IL13RA1, FOXC1, TYMP, E2F3, ALCAM, KLRG1, ATF2, SPRY4, APOA4, HLA-F, SFRP1, CCR9, CPSF7, COL11A1, IFIT1, LYZ, PHGDH, CCNE2, LGALS3, MIA, SETD2, PDGFRA, CCL4, GZMB, FCGRT, BRD7, GZMA, PTPN11, IFNB1, FGF12, APOB, RASGRP1, OAT, ZC3H12A, WDR76, TGFB1, HLA-DMB, FGFR3, MAPK9, GZMK, SLC39A6, HDAC6, IDO1, MNAT1, CCNB1, EIF2B4, ITGB7, PDPN, SDHA, EPM2AIP1, AKT3, IFNGR2, KRT14, TPM4, DEFB134, IL4R, LY86, LCP1, ACVR2A, ID1, ATG12, CCND2, GADD45B, APLNR, F2RL1, S100A9, LRRN3, ETV1, CREB3L3, TNFRSF10B, BRD3, IFNGR1, HLA-DRA, C5, ITPK1, AREG, FCGR3A, IFITM2, CD8B, CREB5, CDKN2D, PRKCA, CLEC5A, OTC, BMP7, NDUFB7, HIF1A, TSPAN7, ARID2, CXCL8, SHC3, DTX3, MAML2, PRLR, TNFRSF17, ASPG, LDHB, POLD1, PIK3R1, C1QB, PRKCE, HES5, CD74, CD24, LAIR2, FCGR1A, ST6GAL1, ERCC3, CCL3, LAIR1, KMT2C, PRKAR2B, SOX2, OTOA, PBX1, S100B, CXCL16, UBE2T, PIK3CB, RIMKLA, IKBKB, HACD2, LEP, LTBP1, ELOB, CD244, CAMK2B, LAMP3, LAMA3, SAMSN1, CTSS, ZBTB20, NTRK2, DAB2, CD1B, PTPRR, TICAM1, CXXC4, MAGEA4, DUSP8, SLAMF7, TBP, BID, CEACAM3, A2M, CD86, DST, SSX1, MRPL19, LY6E, DMBT1, HLA-G, TFEB, PLCB4, TAP2, PURA, AKAP1, SMPD3, IL3, CCL19, RASGRF1, HOXA10, WNT2, HAVCR2, SERPING1, SOS2, CD37, FLNA, SLC2A1, FGFR4, ANGPTL4, LGALS9, RIMKLB, TBC1D10B, ITGA6, CEBPA, NOS1, IRF5, ITGB1, SMC3, FYN, IL22RA1, PRKAA2, ENDOG, THBD, BMPR1B, PTPN5, OLR1, FPR1, CCL2, UBB, CD53, FOXO4, PPP3CA, HMGB1, ICAM3, MASP1, CTSL, FUT8, PTGS2, MST1R, BIRC5, CD4, TNFRSF1A, CT45A1, CACNA2D3, PLAU, JADE1, ITGAM, MET, SUV39H2, B2M, CHEK2, EHHADH, MAP4K2, GBP1, ITGB2, ITGAX, CD36, DOCK9, TNR, PLK1, ALDOC, TNFRSF12A, COL1A1, TOX, HSPA6, CSF1, UQCR10, PLCB1, GRB2, CDH3, TNFRSF1B, FCER1A, VEGFA, CLEC7A, HCK, HDC, IFNL2, CDC20, JUNB, GNG12, HLA-DOA, SLC25A1, HLA-B, SERPINH1, CD79B, PRKCG, CSF1R, NT5E, C1R, HDAC2, LRP6, PLD1, ARID1A, BCL6, CXCR6, TP53, JAM3, SFRP2, PNMA1, C1S, SYK, CD9, TMEFF2, HLA-E, ATG16L1, RYBP, LYN, VCAM1, ITGB8, RAD52, IFNA1, CCR1, ADM, IHH, CAPN2, ENG, SGK1, SELL, CDH2, CD164, MXI1, SOX10, CD99, PTCD2, ACOT12, NCF4, PPP3CC, LTK, MICA, BTK, APC, RPS6KA6, MLANA, HSPB1, STAT3, CLU, PLAUR, HMGA1, ARNT2, IL19, CD163, PPP2R2B, TGFBR1, CHIT1, HSPA1A, PLOD2, BRD2, IL11, PVR, MAF, CREB3L1, RPL23, TNN, INPP5D, EGFR, ANLN, CD8A, HSPA2, PLA2G6, GNG4, SMAD2, CD63, FOS, BAMBI, CD14, GMIP, LILRB4, WNT7A, ARID1B, SMARCA4, MCAM, LEFTY1, RPTOR, SFXN1, ASCL1, RRAS2, TPI1, ASNS, FEZ1, CD84, LAG3, PRDX5, CPA3, NCAM1, TLR2, SERINC5, NRP1, DDX43, FGFR2, POLE2, TREM2, CDKN1A, PLA2G3, GPX1, SOX11, THY1, TNFSF15, CACNG4, REL, CNTFR, ATP2A2, CCND1, NSD3, COL2A1, GOT2, PHF6, STAT2, DLL3, COL1A2, GTF3C1, PDGFA, TECR, SOCS3, GLUD1, FCER1G, DDIT4, S100A8, DLL4, CD44

Column: 40478_2023_1543_MOESM7_ESM.xlsx-IFN-related_DEGs-IFNGR2
Genes (45): CD14, TREM2, C3, MTOR, ITGB2, PLD1, B2M, CYBB, BCL2L1, CD38, SPP1, PIK3R1, SERPING1, KRT14, ADM, DUSP1, FCGR1A, CDKN1A, STAT3, FCGRT, CD68, C2, JUNB, CD53, S100A8, ITGAX, CCL3, LAIR1, IRF8, SERPINA1, S100A9, PLAUR, GPT, TYMP, PHGDH, PDGFA, THY1, TNFRSF1A, ZEB2, ITGB7, ITGA6, HLA-A, PLAU, TGFBR1, HLA-E
